Paper: PMC9903719
Source: Rummagene, which extracts columns of genes from supplementary tables. Genes are given as human symbols even where the study used another organism, and not in the table's order.

Column: mmc2.xlsx-S1B-Unnamed_2
Caption: test, false discovery rate [FDR] <0.05 with all demographic traits in the expected tissues (**Table S1**)  Table S1. Genes differentially expressed with demographic traits, related to Figures 1 and 2(A) Replication of genes differentially expressed and differentially spliced with demographic traits using independent datasets. (B) Top 50 genes with a large proportion of their gene expression variation explained by a demographic trait. (C) Tissue sharing of genes differentially expressed with each demographic trait. (D) Differential gene expression is independent of gene expression breadth. (E) Genes expressed only in the tissues where they are differentially expressed. (F) Genes differentially expressed in 10 or more tissues. (G) Genes differentially expressed between populations in 10 or more tissues are enriched in the glutathione-related pathways. (H) Genes differentially expressed with age in 10 or more tissues are enriched in the p-53 signaling pathway
Genes (23): NUP85, CYP2F1, OR2L2, NGFR, MAPDA, SPINK2, DHRS4, PTK6, NUPR2, TBC1D3L, ARMC10, SLC27A4, ANKRD65, ARPIN, SORD, ATP6V0E2, RESP18, TSPY10, C6orf52, ACKR1, RHCE, NKAIN1, F8A1

Column: mmc2.xlsx-S1B-Unnamed_6
Genes (11): NLGN4Y, ZFY, UTY, TBL1Y, SRY, TMSB4Y, KDM5D, DDX3Y, USP9Y, EIF1AY, RPS4Y1

Column: mmc2.xlsx-S1B-Unnamed_10
Genes (39): MMP3, ZNF689, PLAG1, SALL1, CECR2, POU2AF1, CDKN2A, PADI2, LAMA1, LTK, SYNPO2L, KRT81, MYEOV, JCHAIN, KCNN4, MCCD1, RUNX2, CLIC6, FOLR1, KCNIP3, MYLK3, RIMS4, IRX3, RYR2, TRH, CPAMD8, HPGD, PAPPA2, FAT2, RAB6C, GREB1L, CARTPT, CALML3, EYA2, TPSG1, HSD11B1, ENHO, AMFR, DERL3

Column: mmc2.xlsx-S1B-Unnamed_14
Genes (47): COL8A1, MKX, RIMS4, PGBD5, RHEX, CD24, RANBP17, PPP1R1A, GLRB, TMEM130, PCDH10, PKIA, ADAM22, MST1, PDE4A, IFITM10, KANK2, RNF43, EDA2R, RIMS1, ROBO2, WSCD2, JAKMIP2, EPHA5, SCGB3A2, PROS1, NAP1L2, MAOB, PODNL1, PLAG1, CDYL2, GPR162, PRKCZ, RTN2, GFAP, VANGL2, TENM3, SEPTIN4, TOX2, ARHGEF28, PTCHD4, POU6F2, NTN1, SEZ6L2, CLGN, RTKN, LMO3

Column: mmc2.xlsx-S1B-Unnamed_18
Genes (46): SEMA4D, RTN4R, IDO1, GPAT3, P2RX6, MRPL9, NPR3, CEP78, NUDT17, EGFL6, CECR2, RAMP1, NTSR2, CCN5, CPA3, GPC1, ITPK1, MYORG, TMEM25, ELAPOR1, CITED1, AMN, CLEC7A, LEP, RTN4RL1, NQO1, ANKRD53, ALDH4A1, IL7R, RAB3C, ABCB4, SLC27A2, CES1, NWD2, GLYAT, MAL, PRKCE, CRYAB, SGCB, KIF21B, TPSB2, TTC36, HDC, UCHL1, FNDC5, TPSAB1

Column: mmc2.xlsx-S1E-Unnamed_10
Genes (6): MYH4, DEFA1B, TARM1, HTR3C, DEFA1, CHRNG

Column: mmc2.xlsx-S1F-Unnamed_1
Genes (291): ETFDH, ATP6V0B, MCM8, GGT1, PWP2, AKR7A2, SLC39A4, TAS2R14, WASHC1, MT-ND3, VARS2, ACOT1, RHBDL1, S100A3, MAN2C1, HAUS4, CCL4L2, KANTR, COG4, PRPF38A, CARS2, EIF5AL1, ACCS, EXOC2, CD300C, ALDH7A1, ZDHHC15, STYXL1, FLCN, SGCA, ZNF107, TPGS2, WDR27, CLEC4A, CLBA1, DPYSL4, HSD3B7, ZNF749, TBC1D3L, SNX19, BLTP3A, FOXK1, CFAP70, UPK3BL1, NPIPB4, CCDC127, MICA, MRPS7, HEBP2, GSTM5, SDHA, PPFIA1, F8A1, TUT4, FAM90A1, PSPH, AMACR, SEMA6C, FTCDNL1, TMEM187, DCXR, RHOD, APIP, RPS13, SMN2, LY6K, PRTFDC1, SIK1, APRT, PRH1, NPTX2, CPSF1, PRSS21, DCAF4, TXNL4B, PTK6, EXOC3, NAPEPLD, GOLGA6L9, NADSYN1, RSPH9, AHCY, MARCO, TTLL5, ZNG1A, MTERF4, CHD1L, GSTM3, TOP1MT, MMP24OS, ARMC10, PRR4, ADAT1, RPS26, SPRN, ADI1, HEATR3, RPS9, GSTT2B, ARL17A, MDH1B, CEP295, MXRA7, PIERCE2, DZIP1L, PIGB, NBPF26, PM20D1, SORD, ITGB3BP, ACSM1, LRRC37A2, SKIC2, SLC9A5, UFSP2, HPR, PYROXD2, POLR2J2, KHNYN, DPY19L2, SULT1A1, MRPS18C, MT-ATP6, GSTM1, BTN2A2, TAMM41, ATP6V0E2, COA1, RHPN2, ZNG1E, MAEA, ADAMTSL5, PIP5KL1, NBPF15, CCDC163, SCAMP5, GSTM4, CHURC1, TRIM4, CDC16, PSMG4, MAPDA, GATD3, AMH, SSU72, ENGASE, ATAD3A, CCDC110, ULK4, PIGZ, PHYHD1, CDC25B, TMEM116, SURF6, ABLIM2, SIGLEC5, ARPIN, TRIM66, RASA4B, TMEM14C, EOLA1, FGFBP2, ATP8A1, GSTO2, POLR2J3, KLKB1, SMN1, EXOC3L4, RESP18, CCDC144A, RPH3AL, CLIC6, DNAJC15, HAGHL, ACSM5, ZNF285, SYT11, GTF2F1, PRPSAP1, KHK, PRIMPOL, DUS3L, DDX55, GEN1, SMIM17, DHRS4L2, AAAS, KLHL17, CCL3L3, SDR42E1, CCDC74B, BTN3A3, PASK, DNAJC9, LY75, FTCD, SLC35A5, CX3CL1, DCP2, UVSSA, CEP290, ANKRD65, SPOUT1, LGALS4, SPSB2, ACKR1, NUDT13, CLPP, TTC38, TAS2R20, ATAD3C, RASA4, NOMO3, ENDOG, NFIC, C6orf52, CATSPER2, MPPE1, CCDC122, MAP9, D2HGDH, TRNT1, HEXA, COL28A1, HDDC2, COQ7, RFLNB, ZNF600, CABYR, ASNSD1, TRIP4, UPF3A, MZT2A, FMO4, EXOSC6, RNF19A, NARS2, MCM6, GRK3, ARMH1, ZNF528, SRR, LIX1L, GTF2A1L, CASP7, ZNF586, ZNF514, ZNF117, PSMB5, SPATC1L, CDK11B, CDRT4, ASAH2B, SH3TC1, BDH2, PROCA1, SPATA18, TTC12, NUPR2, NPIPB15, EIF4B, DHRS4, NUCB1, ZNF780A, FAM3A, ZNF786, SF3A3, LIAT1, NUP85, MRNIP, IL17RA, CPQ, ZNF155, TRIM68, PCGF3, PLA2G4C, TMEM144, FBXO27, PPIL3, PLXNA3, CTSW, DHX58, MCFD2, BEGAIN, HLA-DRB5, YBEY, CBLN1, FLT3LG, XRRA1, SUMF1, MTRF1L

Column: mmc2.xlsx-S1F-Unnamed_5
Genes (56): CLIC2, FUNDC1, RPS4Y1, CDK16, UTY, ZFX, PTPN20, MMP3, NLGN4Y, GEMIN8, GPC3, REEP6, DDX3Y, TMSB4Y, ARSD, ZRSR2, KDM5C, MIS18BP1, CES1, PRKX, SPESP1, TRAPPC2, KATNIP, ZFY, OFD1, TXLNG, EIF1AX, KDM6A, AR, USP9Y, CHM, PUDP, SMC1A, USP9X, DDX43, ALG13, NLGN4X, CLIC6, UBA1, CA5B, CXorf38, NAA10, PIN4, KDM5D, PAX8, FBXW4, RAB9A, RPS4X, PNPLA4, EIF2S3, STS, EIF1AY, GYG2, DDX3X, GPM6B, SYAP1

Column: mmc2.xlsx-S1F-Unnamed_9
Genes (41): NAP1L2, CHD7, FARP1, SATB2, NCKIPSD, ZNF676, ZMAT3, SELE, SPATA18, NEFH, CD69, ZNF518B, ZNF154, PEG10, EDA2R, AEN, PCDHGB6, PCDHB9, ZNF549, CCDC92, SEMA5A, CADPS2, LMO3, PIANP, SCN1B, CDKN2A, RPS27L, FDXR, DDB2, RADX, FMO3, PLAGL1, JCHAIN, ATXN1, SCAMP2, ZNF418, RANBP17, MYO1E, BAX, GDF15, MEIS3

Column: mmc6.xlsx-S5D-Unnamed_1
Caption: populations.22 Genes with ancestry-DSEs are enriched in sGenes (two-tailed Fisher’s exact test, FDR <0.05) (**Table S5**)  Table S5. cis regulation of ancestry splicing differences, related to Figure 5(A) Ancestry-DSGs are enriched in sGenes. (B) Functional enrichment of genes with highly tissue-shared differentially spliced events between populations. (C) Functional enrichment of genes differentially spliced between populations in human primary monocytes. (D) Ribosomal proteins with events differentially spliced between populations reported as sGenes in different studies
Genes (52): RPL15, RPL37A, RPS23, RPL10, RPL17, RPS9, RPL22L1, RPS6KB2, RPL28, RPL4, RPS6KA5, RPL8, RPL29, RPS26, RPL7L1, RPL22, RPL10A, RPS25, RPL38, RPS19, RPS16, RPLP2, RPS15A, RPS20, RPL41, RPS6KA1, RPS29, RPL23, RPLP0, RPS2, RPS3A, RPL27A, RPL14, RPL31, RPL13, RPL21, RPS24, RPL34, RPL30, RPS6KL1, RPS6KA3, RPS6, RPL26L1, RPS14, RPS6KA4, RPL13A, RPS6KB1, RPS3, RPL35A, RPL27, RPSA, RPL24

Column: mmc7.xlsx-S6D-Unnamed_2
Caption: the number of affected donors and DEGs in the tissue of origin (Figure 6A; **Tables S6**)  Table S6. Differential gene expression and alternative splicing with clinical traits, related to Figure 6(A) Number of DEGs per clinical trait and tissue (one model per clinical trait and tissue). (B) Number of samples per clinical trait and reason to include/exclude clinical traits with at least five positive samples. (C) Genes differentially expressed and spliced with clinical traits per tissue (one model per tissue). (D) Top genes (up to 50) with a large proportion of their gene expression variation explained by a clinical trait. (E) Top splicing events (up to 50) with a large proportion of their alternative splicing variation explained by a clinical trait. (F) Genes differentially expressed in more than one tissue per clinical trait (types 1 and 2 diabetes). (G) Genes differentially expressed with two clinical traits and tissue enrichment in genes with additive contributions. (H) Genes differentially expressed with both diabetes in the tibial nerve are enriched in immune receptor activity and ion channel activity (GO:MF). (I) Genes whose residual expression in the tibial nerve significantly correlates with the SVM-assigned probability of being classified as a diabetic individual. (J) Genes whose residual expression in the tibial nerve significantly correlates with the SVM-assigned probability of being classified as a diabetic individual are enriched in neuropathy-related diseases (GO:DisGeNET). (K) Genes differentially expressed with a clinical and a demographic trait per tissue and tissue enrichment analysis in genes with additive contributions, including results after matching trait distributions between healthy and diseased individuals
Genes (48): HEPACAM2, INA, UCHL1, ABCC8, SYT4, GAD2, FFAR1, SCG3, PRKACA, TUNAR, MRAP2, SLC30A8, PCSK1, OSER1, FAM53B, PTPRN, CIROZ, CABP7, LDOC1, NELFCD, GCGR, CNTN1, STAT4, TAGLN3, SLC6A17, PDHA1, SYT13, NEUROD1, SHISAL2B, NKX2-2, UBE3B, UMPS, C1QL1, MAFA, GJD2, PIGG, RXRG, INS, PNMA2, PLCG2, NCBP3, KCNQ4, TMEM179, SYT16, PLCH2, IAPP, RBM18, G6PC2

Column: mmc7.xlsx-S6D-Unnamed_6
Genes (50): KIF23, ABCA13, NCMAP, DUSP26, SLC27A6, CNTF, GLDC, HLA-DOA, ACP7, SGCD, TMEM179, NPY, SLC36A2, NUPR1, SEC14L5, PRSS12, RASEF, ADPRHL1, DGAT2, KCNA1, DRP2, HLA-DRB1, MAGI2, NRIP2, NEK1, PRRG3, OXCT1, HLA-DMA, OR6B3, PPP1R1A, LYPD6, MLIP, PTPRU, PEX5L, SYNDIG1, LPL, FAIM2, GSAP, TMEM215, LGI2, TMEM132C, ARFGEF3, MAPK8IP1, TMT1B, FGF1, CLDN19, NFASC, FBXL16, GJB1, FOLH1

Column: mmc7.xlsx-S6D-Unnamed_10
Genes (48): SHANK2, AFDN, MRPL3, MTMR8, GTF2F2, UTP6, IFT140, RPP40, ITGB1BP1, MAF, TNFSF13B, ZKSCAN7, LRIG1, AFG2A, OSTC, ACTL6A, ELAPOR1, DENR, TACC2, KLF13, SLC6A16, HOMER2, RALGPS1, ARHGAP15, TJP3, CRY2, MAGI1, CCDC90B, LZTS3, USP54, CDIN1, DNAJC8, LSR, LDHA, VMP1, UBE2F, EXOSC3, PDSS1, CYP2A6, SLC37A1, C5orf58, NEDD4L, NHSL3, PTPRU, CASZ1, CELSR1, OTUD7B, B4GALNT3

Column: mmc7.xlsx-S6D-Unnamed_14
Genes (46): SUMO4, LENG8, ANO10, BST1, DCAF1, PTPRF, MPV17, C6orf132, ARAP2, LAMTOR1, MAP3K9, ATOX1, CLN6, COMMD4, RAD51D, PDE6D, AKR1E2, PDZD11, RALGPS2, H3-3A, NUGGC, MGST2, TSPOAP1, ARPC4, C1orf50, RADX, ZNF630, GTF2I, ATXN7L3B, POLR2G, DUOXA2, DIDO1, LAMTOR4, ATP6V0B, ME3, MSRA, MRPL11, SRRM2, DCTN3, RNF7, SNX12, MLLT6, CREBZF, SNRNP200, PPCDC, PSMD9

Column: mmc7.xlsx-S6D-Unnamed_18
Genes (49): CLDN11, GPR183, CMTM3, OSBPL3, ZNF385A, KIAA1586, SLC45A4, HLA-DPA1, ANXA6, FHL2, GSN, BSPRY, EARS2, SIPA1L3, ABT1, HLA-DPB1, GATB, NECTIN3, ANO9, PCOLCE2, SPINT1, SSTR1, MYH14, ASPH, MTAP, TWNK, NFATC4, DIABLO, CREB3L1, CCDC9B, RCC1L, TMEM139, DLG4, EPCAM, ECHDC3, CD74, SLC35A1, HS6ST1, EEF1A2, HSPB8, MYO1C, DAB2, ZFP36L2, CORO1C, HLA-DRA, CYTH2, HKDC1, LOXL4, ELP3

Column: mmc7.xlsx-S6D-Unnamed_22
Genes (50): TNS1, TEX2, RASAL2, C5orf58, MTMR12, BID, CCDC50, CTDSPL, VPS9D1, EMP2, PPIF, PLXNC1, UTRN, TANC1, CCL19, KIAA1191, CLEC4A, SIGLEC10, HNF1B, PKM, ADCY9, PLIN3, SUSD2, WFS1, PI3, MAGI1, SPATC1, GAPDH, PTPN21, AMPD3, PARD3, NME8, ADAM8, RBMS2, AGER, CDC42BPB, SLC1A1, ST7, UBE2D1, HS3ST3B1, SPIRE1, SASH1, USP6NL, BCKDK, DESI2, SPRED2, ZNF267, C1orf198, IFNGR2, PSTPIP2

Column: mmc7.xlsx-S6D-Unnamed_26
Genes (48): SNX30, ASAH1, SAV1, ZBTB5, TANC2, SRSF3, ATP10D, PTEN, ADNP2, ATP2A1, NOM1, TNFSF13, NR4A2, ADD2, NET1, DSTN, ZNF808, RNF43, IGFBPL1, SPTAN1, KLF4, RARRES2, ZNF8, AFDN, EFNA2, GJA4, SELENOW, GRM6, RPS13, PER2, GSTP1, CACNA1B, CNR1, SLC12A7, RPL22, FBXL20, SMIM14, RPL6, GPX1, FKBP1A, SLC40A1, BRSK2, MGAT5B, RPS17, ASPH, SCN1B, TMEM43, NME2

Column: mmc7.xlsx-S6D-Unnamed_30
Genes (19): RIMS2, IL17D, DMGDH, MAN2B2, ACSS3, PAQR5, MITF, DLG2, PARP8, ANK2, ADAMTS3, ZFPM2, ROBO3, AKAP6, HNRNPU, CPXM2, TXNRD1, PAWR, GREB1L

Column: mmc7.xlsx-S6D-Unnamed_34
Genes (10): TCF7L2, ZSCAN21, ERCC5, CRLF3, YWHAB, G3BP1, KANSL1, FAM219B, SET, EIF4E2

Column: mmc7.xlsx-S6D-Unnamed_38
Genes (47): PRKCB, RASAL3, CD79B, LAT2, PTPN6, CD27, TRAF3IP3, AKNA, SP140, ACAP1, IL2RG, FCHO1, DEF6, CCDC88B, FMNL1, SASH3, MAP4K1, PARP15, CORO1A, RAC2, CCDC88C, ZBP1, RAB37, ARHGAP30, P2RX5, FCMR, MEI1, CD79A, ARHGAP9, PTK2B, BLK, EVI2B, SIDT1, PIM2, MS4A1, CARD11, KLHL6, LIMD2, CARMIL2, ARHGAP45, DGKA, DENND1C, ADGRG5, CD37, POU2AF1, POU2F2, TMC8

Column: mmc7.xlsx-S6D-Unnamed_42
Genes (45): CDO1, LRFN5, METTL22, PID1, ABCA9, FLRT2, SULF1, SRPX, SPOCK1, C1S, PDGFRA, KIAA1755, COLEC12, LMBR1L, THBD, TENT4A, GSTM5, SLIT2, GPC3, BNC2, ANKRD35, BICC1, AOX1, SCN7A, MFAP4, PLEKHA6, DCN, EFNA5, TWIST2, SERPINF1, ZNF836, APOD, ATAD2, HENMT1, COL6A3, KCNJ12, CNTFR, DIO3, EMC10, C3, CHL1, CHRDL1, WSB2, HERC1, LAMA2

Column: mmc7.xlsx-S6D-Unnamed_46
Genes (48): ADGRA2, DGKA, CRTAC1, MTFR1L, PENK, ETV5, IGFBP2, STX1A, PPARGC1B, STUM, HIGD2A, AGBL5, ADGRD1, B3GLCT, SLC14A1, ERBB3, POMGNT2, CKB, TMEM35A, GFRA3, WDR41, CDKN2A, GALNT3, RXRG, PPP1R9A, KCNQ4, TIAM2, PGM2L1, ITGA10, SYNM, ST8SIA4, FN1, WNK2, NEURL1B, DENND2B, HAPLN2, PRIMA1, TNFRSF11B, KCNN4, COL28A1, CHCHD10, DUSP4, ALCAM, C5AR2, COL4A6, F10, SLC26A2, CHST11

Column: mmc7.xlsx-S6D-Unnamed_50
Genes (20): SPATA18, HSD17B11, DNAJC19, HPS5, CNPY3, ZBTB33, TRIM31, RASL10B, GRIA3, SMDT1, LRRC31, UGT2A3, PLEKHO1, DTNA, BEX1, ZMAT3, TMEM256, SATB2, VIL1, EEF1A2

Column: mmc7.xlsx-S6D-Unnamed_54
Genes (33): WDR33, ZNF2, ZNF28, HLA-DRB5, CHAMP1, PPP1R8, ZNF200, ZNF696, SDAD1, ZNF181, ZNF689, ZNF264, NINJ1, ZBED8L, ZNF507, CCNJ, MIS12, TMEM209, ZNF419, ZNF549, THAP12, ZBTB24, GXYLT1, TYW5, ZNF845, NUFIP1, DBR1, ASTE1, EPC1, ZSCAN12, KMT5B, AAR2, GTF3C3

Column: mmc7.xlsx-S6D-Unnamed_58
Genes (49): ARL3, INTS6L, GREB1, PATZ1, TRH, MNMIP1, AKR7A3, PLPPR3, LRRC17, PI15, THSD4, IL17RB, PGR, TSPAN5, SEC14L2, TRPM2, KIF12, LAIR1, SRARP, PLB1, GLRA3, CORO1A, TTC39A, AFF3, SLC16A6, MYEOV, SLC4A11, TESMIN, PPP3CC, CYTH4, AGR3, TMEM101, PLAAT2, CELSR1, TSNAX, APBB1IP, IL12RB1, DUSP11, CACNG4, KLHDC7A, MYB, AGR2, PCNX2, SGK3, DEGS2, HEPACAM2, TMEM26, LMBR1, BATF2

Column: mmc7.xlsx-S6D-Unnamed_62
Genes (47): SASH3, TYMP, PIGR, PTPN7, WAS, HLA-DPB1, USP45, DHRS9, FEZ1, FERMT3, GPSM3, OAS2, GTPBP10, TAP1, MYO1G, VAV1, PTPN6, LTB, ZNF253, CORO1A, GBP5, ZNF555, ARHGDIB, IL12RB1, ACAP1, USP46, APOL1, HSH2D, CYBA, JAK3, RAC2, LAT2, PSTK, TMEM68, BLK, HLA-DPA1, LCP1, ZNF570, TMEM120B, CD52, LIMD2, PDZK1IP1, CLN5, DAB1, IFI30, IL2RG, PLCG2

Column: mmc7.xlsx-S6D-Unnamed_66
Genes (11): PRKRA, WTAP, C1QB, C1QC, SERPING1, USP18, C1QA, NICN1, DNASE2, LGALS3BP, USP19

Column: mmc7.xlsx-S6E-Unnamed_2
Genes (45): NUPR1, VDR, TMEM126B, AP1G2, MYL5, PHC3, RACK1, USF2, FBXO31, PSMC2, AKAP8L, UBE2K, TRABD, TUBGCP2, ATF6B, SLFN12L, EIF4A1, SPTLC1, MED25, EIF4G1, DNAJC7, SHE, SLC12A4, HOXA10, WWC1, SERPINH1, PLA2R1, NOSTRIN, RNF111, MAP2K7, CD47, ALDH6A1, CSRP1, BAG1, LDHD, C4orf33, TMEM161B, MICOS13, MFF, HMGN1, NFIB, ANXA4, COL6A3, GLYCTK, FGD3

Column: mmc7.xlsx-S6E-Unnamed_6
Genes (44): CCNT2, ZC3H13, ITGA7, EIF4A2, RIPOR1, ZDHHC11, CLK3, EPB41L1, CARS1, METTL26, MKNK1, EPB41L2, SLC37A4, MYO15B, RPL22, IVNS1ABP, FBLN2, RAPGEFL1, FAM234A, RHOC, ETHE1, QKI, MCF2L, BTN2A1, RUNX2, MLIP, MED22, KYAT3, TMEM230, LONP1, KIF1B, DHX36, MAP6, KAZN, RNF10, HAX1, CRYAB, PMP22, ADPRHL1, KANK1, REPIN1, FAM131A, ECHDC2, DPM3

Column: mmc7.xlsx-S6E-Unnamed_10
Genes (45): ARFIP2, PSMA1, EXTL2, ADGRE2, SLC16A10, CPEB3, U2AF2, ARVCF, PFKL, SLC11A1, BOP1, SRSF10, IFI16, RCAN1, ZMIZ1, MTAP, DGKZ, CLK4, AXIN1, STK11, RASA4B, TMEM208, GTF3C1, WDR77, LIMK2, PCBP4, C18orf32, HLA-F, PHLDB1, ELP4, NCOR1, PCTP, CRBN, RGS2, CNBP, PNPO, DGUOK, WDR46, SULF2, RAP1B, LTBR, AKT2, CIRBP, MRPL42, RSRC2

Column: mmc7.xlsx-S6E-Unnamed_14
Genes (47): TAF1D, PRRC2C, ZBTB1, DNAJA2, CDC25B, ARHGEF2, MPRIP, CHD3, SLC11A1, CITED2, CBLB, MED7, ABCD4, THBS3, NCBP3, CLEC16A, FBXL4, MRPL11, ST7, PSMC1, CNTROB, DDX39A, WWP2, ZNF19, SLC22A5, RHOBTB2, DGKZ, STAB1, LTBP4, MTCH1, EPN1, AP1G2, FMNL1, FOSL2, DCAF10, ZNF606, DENND5A, RGL2, DCAF8, ZBTB44, SGSH, DDX17, POU2F1, CIC, ATG9A, AKT2, LIMK2

Column: mmc7.xlsx-S6E-Unnamed_18
Genes (42): RBMS1, U2SURP, ZFP37, PTGR1, BRD8, SYMPK, MCRS1, CNIH1, ACSS2, ZNF880, NDUFS2, SLC35A5, OBSL1, DCTN1, RBCK1, ALDH16A1, KHK, HIRIP3, CYB5D2, DCAF15, FAAH, POLR1D, SPATS2L, GFM2, MYO19, SUPT6H, EIF5A, CFL2, RAB24, PIH1D1, MLIP, CSDE1, INF2, NME4, CCNDBP1, CNBP, TPM2, KRABD5, HNRNPH1, SRRM2, ZC3H8, SLC44A2

Column: mmc7.xlsx-S6E-Unnamed_22
Genes (45): DYNC2I2, USP7, STK16, MGA, SLC11A1, MYL6, FBXW5, NIT2, MYO1F, RILP, CBLL1, HUS1, STX5, MXI1, MRPS14, FN1, ARAP3, SLC29A1, EIF1, ZNF333, LGALS9, COL16A1, PCBP2, POLR2D, SAR1B, TAF1D, FKBP8, NDEL1, YIPF4, HNRNPC, MXRA8, TCP1, ENY2, TMEM106B, DCAF13, PMPCB, SEC11A, H2AZ2, RENBP, CELF2, ARHGAP21, HLA-DMB, SIGIRR, UQCRQ, RPS3

Column: mmc7.xlsx-S6E-Unnamed_26
Genes (27): MLST8, IMPDH2, RAD51C, RABEPK, KANSL3, HEXD, MBD1, PACSIN3, NAA25, MAN2C1, SQOR, WTAP, EEF1D, SORBS3, AKAP8L, ILF3, SMARCC2, NHSL3, CPSF4, SCRIB, DDX41, BMAL1, BRD2, RPL10, RPS3A, TMEM205, DIAPH2

Column: mmc7.xlsx-S6E-Unnamed_30
Genes (47): EP400, MEF2D, MTSS1, SLC25A36, TMEM225B, CDC42BPA, ANKRD13D, USP33, ARL15, ZNF717, VPS54, EIF6, NECAB2, RAPGEFL1, ERI3, MAP1S, ATN1, ELP3, HSPA4L, PHTF2, PPP6R3, AP5Z1, PILRB, GATAD2A, SENP1, AKT2, EEF1B2, DERL2, ACACA, GNL3, C6orf62, HEBP2, PCM1, KLHL20, KATNIP, HPS1, RBM17, CHMP4A, TSC22D2, NECTIN3, ATXN2, GGN, MDC1, FAM76B, OBSL1, WHRN, ADAD1

Column: mmc7.xlsx-S6E-Unnamed_34
Genes (40): UAP1, RGS14, HLA-DPA1, BRD7, HLA-DPB1, FMNL3, DUOXA2, PPME1, SRRM2, FCGR2B, FNBP1, VCL, DENND2D, IL32, HSD17B4, PFDN5, NOL8, ST6GALNAC4, ARHGAP17, SELENBP1, MUS81, TNK2, RALGAPA1, TFEB, FARP1, NEBL, RHOF, SLC44A2, EVL, LIMK2, FYN, AP3D1, TCF7, PPP3CB, CYTH1, U2AF1L4, RELCH, CASP8, SLC1A5, ARHGAP45

Column: mmc7.xlsx-S6E-Unnamed_38
Genes (44): DUS1L, FNTA, NSFL1C, BMP1, MRPS11, HNRNPH1, SSH3, U2AF1L4, FXR1, IMMT, UFD1, CELF2, PTS, COL6A3, UPF3B, UIMC1, PDLIM5, TMEM230, ZNF207, DAZAP2, TNS1, CS, RSRP1, COL16A1, MTMR1, PGPEP1, DBN1, CAPZB, EXOC3, PSAP, FBLN2, STAU1, YIPF2, ITIH4, UQCC5, FBLN5, PPP1R3F, MYH11, AIMP1, OSBPL2, TCOF1, TPM1, SEPTIN11, SMCHD1

Column: mmc7.xlsx-S6E-Unnamed_46
Genes (24): JPT1, SACK1F, NBPF26, ANKRD11, SCNN1A, KATNBL1, CBS, SIRT2, OSGIN2, THYN1, TKFC, TAF6, NUDT5, PEX26, BKGD, GPRC5C, EEF1AKMT1, DERL1, MITD1, MRPS11, CLDND1, PTP4A2, U2AF1L4, P4HA2

Column: mmc7.xlsx-S6E-Unnamed_50
Genes (25): HSPA9, ZNF76, SPATA13, COA8, RPS3, EIF5A, ZNF580, OSBP2, KHDC4, TXNL4A, WDR81, TTLL4, ABCC10, REG3A, LIG3, KLHDC2, OSBPL9, DHODH, HNRNPA1, TMC4, GLRX5, NUCLEOLIN, CAPN7, DIS3, FGD3

Column: mmc7.xlsx-S6F-Unnamed_1
Genes (363): MGAM2, HIP1, CNTN3, MRTO4, CYP39A1, MT-ND4L, C19orf12, ACSS2, HDAC3, AXIN2, NR2C1, MPRIP, TIMM44, SFXN2, KHSRP, POLR3C, RGS11, BOK, OXCT1, PARP1, DAP, TNS1, TMEM214, THUMPD2, ATP6V1H, MUSTN1, HOMER3, ZC3H7B, BET1L, TJP1, SLC13A3, PSMG3, PFDN5, TYMP, CMTM3, GNPDA1, PRKCA, SSR2, ILF2, NAXD, C16orf89, CDC42BPA, GPD1, JMJD1C, PRODH, ITGB1, LIMK1, CAMK2D, MAP3K20, ALDOC, FGF13, MSANTD3, PML, STX5, DFFB, EHD2, PSMB5, CRADD, ATP1B2, ARFGAP1, GRB2, COL4A4, CALM1, BCKDHB, COL4A3, ANKRD10, KLHL23, TRAF7, QPCT, SLC44A2, SLC25A23, VCL, SIK2, MYOM1, TRUB2, FNDC1, C5, DHTKD1, RAB9A, ITGB4, DHRS12, GRK2, GSTO1, KCNIP3, RPL22L1, CADM1, RPL13A, TLE1, DDX56, EPHA3, CANX, ALDH2, MT-ATP8, LTBP4, CBFB, TIMM9, SH3RF1, RPL3, GMIP, MT-ND2, LTB4R, TRNP1, KIF5C, APCDD1, LIMCH1, SPX, NNMT, GSAP, ACADM, CYP27A1, ATP1A2, PITX1, NTN4, PIP4P1, TMEM225B, LMOD1, RAB3D, RNF149, SUGP1, MARCHF9, MT-ND4, GAL, TMEM150C, JRK, RBM24, FBXO31, ZNF667, EIF4A1, VIPR1, IAH1, ACO2, PTCD2, LY6E, DHX33, CDK7, PRG2, TEX30, SYNPO2, ACACA, FRMD1, COBL, NPTXR, MVD, RBP5, TNFRSF1A, PIGL, ATXN2L, CELSR2, CA8, RAP2B, SEMA5A, TAX1BP1, MTHFD1, MFAP2, SPATS2, PLEKHM2, SGCB, IQGAP2, CAMK2B, TRARG1, SLC50A1, KCNA2, IFI30, RPLP0, TCEAL7, TMOD2, ZNF528, COL5A3, KCNA5, DOCK10, OVGP1, TMED3, RPS12, FREM2, LRRK1, PSTPIP2, RAB3IL1, BRSK1, CARMIL1, B9D2, DPYSL4, LGALS9, ITGAE, C2, EFNA4, ZNF562, SCG2, TMEM132C, ZBTB46, DAG1, CLEC16A, ANKRD46, CUX1, TTC9C, GPR135, SOX4, SIAH1, CYFIP2, UBE2R2, LGI4, CASQ2, ASPNAT, BBX, NRIP3, CDKN2A, ZNF333, NUDT5, CPSF3, LUM, FHL5, DCAF11, PXMP2, GLA, TMEM97, KAT2B, OXA1L, B4GALNT3, MYH7B, ARMCX5, TBC1D9, ZNF808, FCHSD1, RPS19, XPNPEP1, TIMP4, RPS27L, ADGRF5, EDNRA, FOXS1, AKR1A1, ALDH6A1, PHLPP2, DMTN, OSBPL3, FASN, GDF15, SEMA6D, GRN, ABCB7, HEPACAM, KDELR1, AMPD3, UBE2Z, KIDINS220, UHRF2, C12orf57, ZFYVE1, HADH, TNRC6C, ARNT2, HOGA1, HSCB, ASB6, ITGA7, HRC, LMO3, NAP1L4, TCHP, RPS27A, GTF2IRD2B, THAP7, NDUFS3, STAT2, CHDH, EFHD1, MYO5A, SMIM10L2B, CSPG4, BLOC1S4, KCNC4, SS18L2, POM121C, SSR4, NSMCE2, ADHFE1, AZIN2, SPATA13, CAVIN1, AEN, LPL, RIDA, C1S, TTC17, KCNAB1, ALDH4A1, UTRN, EXOSC8, PCNX2, DCXR, TRAIP, BUD31, NGFR, IKBKE, FRMD4A, AZGP1, EBP, RMDN3, SLC2A4, GPR63, RNF7, INTU, DUSP26, TSPAN18, COPE, DGKE, RALGAPA1, PCBP3, RPS18, DNMT1, MYD88, PWWP3B, FAM178B, HES4, L1CAM, DRG2, SELENOH, PTK7, GUCY1A1, MLEC, IGFBP4, CD72, MYLK4, PLEKHG3, CAP2, CHP1, PECR, SELENOM, TLN2, COTL1, TXN, CEP192, LDOC1, AOC3, MSRB3, MAD2L2, TPPP, MDK, NRIP2, DUSP16, BCL2L2, SPTB, PTPRZ1, KDM1A, NFASC, RPS9, TMEM39A, DNAJC12, DTX3, AFF4, SLC25A17, DRAM1, LTB4R2, PC, BCAM, CMAS, EVC, PNMA1, MARCKSL1, SLC38A1, EMILIN2, PDE3A, NPR1, RXRG

Column: mmc7.xlsx-S6I-Unnamed_1
Genes (315): CPEB1, PTPDC1, AZGP1, CHP2, FXYD6, DNM3, GAP43, LIPC, FAIM2, ITPKB, SEC14L5, KATNAL1, GJB1, BRAF, CNTF, SIRPA, S100A1, MRPL43, SH3TC2, IL16, COL4A3, KIAA0930, SLC41A1, B3GAT1, RTN4R, PLEKHG5, PLEKHF1, TNIK, GSTM3, SH3GLB2, PLPPR1, CACNA2D1, INPP4A, NEFL, GPR37L1, KAZALD1, RPS27L, FA2H, PCSK6, OSBPL10, SH3RF1, P2RY2, IFIT2, EPHA3, GJC3, PMP2, TRAK2, MPZ, EXTL1, GRB10, ENHO, PCSK1, EPHA7, ZMAT3, GJB2, ITGB8, TRIM36, CEP85, KCNJ11, PRR7, PRRG3, ROR2, RAPSN, CDH7, PLEKHB1, LIMS2, SYT17, CLDN19, GIT1, CDH1, MCC, LYST, EXOSC4, TTC9, MLIP, MACIR, POMGNT1, COL7A1, ERBIN, EFR3B, BIRC7, CDKN1C, LHFPL6, KIF23, PLEKHA7, CEMIP2, CNIH3, PCDHB2, POU3F1, CDKN2B, SLC20A2, TMEM229B, GRIA2, CHEK2, GAS2, RAMP1, TPR, TMEM158, CD74, CFAP68, ZDHHC8, MCOLN3, NCMAP, DOCK3, SYNDIG1, SLC27A6, KNDC1, FAM234A, ACSM5, RRAGD, MME, ARHGAP19, CACNA1A, RAP1GAP, ITM2C, EMID1, MAEL, HSD17B14, FRMD1, DUSP26, AURKB, COL4A4, RAP1GAP2, SH3GL1, PGBD5, NRIP2, MAPK8IP1, SIRT2, SPAG5, NEDD4, CAMK2B, KCNK12, WASHC2A, SPTBN5, STK4, KCNA1, ME2, CEP350, TUSC3, APOO, GLI3, CD22, HAS2, KCNJ10, GAMT, SPOCD1, GAS2L1, RDX, OR6B2, SPTBN2, PADI2, TESK2, TMEM179, PTPRA, ARHGAP8, ANKRD30B, SLC25A35, MGLL, GCNT1, QPRT, TLK2, ABHD8, LGI2, NEFM, TNFRSF25, KIF19, ARVCF, SERTAD2, PLEKHG7, PEDS1, HAGH, DGAT2, UBE2M, RMDN2, SLC36A2, FOLH1, WDR86, ATF7IP, NFASC, DEPDC1B, IL17B, FEM1C, LRRC7, SLC25A48, PGM2L1, AHCTF1, SLC13A3, LY75, PTPN12, EGR2, CHST2, RUNX2, AVL9, HSPA2, LIN7A, MYO5A, SERPINB9, KANK4, INF2, FGF1, A2ML1, CCL23, MTCL3, BTC, WNK2, PTBP3, HECW2, TFAP2A, SEMA4C, PTPRK, DRC1, NPFFR1, SNAP47, AIF1L, CR1, HEATR5B, DCLK3, FAM81A, PRX, KRT14, TGFA, IGSF1, GJC1, EVI5L, DCBLD2, F2R, DRAXIN, KCNA2, EPN1, TRPS1, LRP12, RASAL1, RASGRF1, RABEP1, GPM6A, MGAT5B, TKT, PEA15, ZNF697, SEMA4G, PEX5L, ABCA13, WIPF1, UNC119, ADO, ARHGEF16, CRTAC1, STX6, CPNE8, ASPNAT, MBP, GLDC, MYO1E, UBE2S, PDRG1, SOX5, ARAP2, BAALC, TANK, ETNPPL, METRNL, SNTA1, SFRP5, SPTB, GRAMD1B, MAPK4, P4HA2, MAG, MED13L, MVB12B, SEMA6C, ZDHHC14, DRP2, TLE5, LIMCH1, LRCH1, FCRLB, FSCN1, PTPRU, HLA-DOA, FRMD5, PIEZO2, TUBB4A, BCAS1, CLTB, SMCO3, CNTLN, DIRAS3, LHPP, DUSP15, NACC1, TLE2, SVIP, TMEM178B, DNAJC12, CCNE1, ESRP1, EXPH5, PITHD1, MAP1B, NBPF12, FRMD4A, SLC25A10, TFPI2, KAZN, ROPN1B, VLDLR, CTNNA3, CDKN2A, GLDN, SPTBN4, SPTLC3, HCN1, TRIM17, ZDHHC13

Column: mmc5.xlsx-S4I-Unnamed_2
Caption: the AS events were associated with a switch between two protein-coding isoforms (Figure 4C; **Table S4**)  Table S4. Characterization of alternatively spliced events, related to Figure 4(A) Functional characterization of alternatively spliced events per tissue and type of splicing event. (B) Non-coding isoforms are biased toward the inclusion of exonic/intronic sequence in intron retention, alternative 5′ and alternative 3′ splicing events, in alternatively spliced events associated with a switch between a non-coding and a protein-coding isoform. (C) There are more alternative last and fewer alternative 5′ and 3′ events than expected differentially spliced between populations. (D) Bias toward the inclusion or exclusion of exonic/intronic sequence is specific to the type of splicing events, tissues, and demographic traits. (E) Functional characterization of differentially spliced events. (F) Enrichment of DSGs in DEGs. (G) Genes differentially expressed and spliced between populations are enriched in eGenes and sGenes. (H) Comparison of the alternative splicing variation explained in each type of splicing event by demographic traits. (I) Top 50 splicing events with a large proportion of their alternative splicing variation explained by a demographic trait
Genes (13): IFT122, LRRK1, PSMG4, BTN3A3, POLR1A, LMAN1L, UBC, DHRS4L2, DNPEP, INO80B, PDHA1, MRPS28, CYP3A5

Column: mmc5.xlsx-S4I-Unnamed_6
Genes (37): PRXL2A, MACF1, ACAA1, DST, TNK2, CCL28, GGT5, SEC16A, PPFIA3, CPAMD8, MFGE8, NCAM1, MAGED2, PNPLA6, UGP2, EEPD1, WDR13, FAM50A, LSR, TIMM8B, SERPINF1, FLII, MYLK, MYBPC1, MYH11, ICAM3, TIAL1, SEPTIN6, PSMD6, RTBDN, ITGB4, SCNN1A, KDM5C, SEPTIN1, HAPLN3, MDK, SYNGR1

Column: mmc5.xlsx-S4I-Unnamed_10
Genes (42): CTSC, SORBS2, ACTN4, FYN, IDS, FBXW7, RBL2, NASP, RSRP1, PCNP, AGAP3, RNF2, ACCS, SCAP, TXNDC12, RAB5B, LTBR, DMKN, COL5A1, SLC19A2, JADE1, AACS, TNS1, PLLP, WNK1, FBLN5, CFAP90, DCN, STEAP2, MBNL2, LAMP2, TXLNG, SORBS1, RABL6, RPL17, MLXIP, UBTF, ANP32A, LAMA3, HPS3, PDLIM7, ADGRE5

Column: mmc5.xlsx-S4I-Unnamed_14
Genes (42): MMP24OS, MYO9B, ELMOD3, IGF1, PACS2, SLC45A4, SET, ICA1, CD59, BCL2L13, CYP26B1, GPX4, ADCY3, ACAD8, HLA-DPB1, SLC6A8, DDAH2, NDRG2, TRIM24, LRCH4, PDLIM4, PNPLA4, HEMK1, RPS24, C22orf39, TIMM17B, XPNPEP3, SRSF5, TPGS2, MIIP, PTPRF, PTBP3, PPME1, PFKFB3, ADGRG1, ABI2, APOE, SH3D19, PHLDB1, RAMP2, OLFM2, PPIL2
